Paper: PMC9799188
Gene lists read by software from the paper's tables and supplementary files (Rummagene). Names were converted to human gene symbols, whatever the organism studied; row order is not kept.

Column: glac168_suppl_supplementary_table_s2.xlsx-BMI_HyperGeneResults-Gene
Caption: shown in Figure 3. Enrichment results and gene ontological process analyses are reported in **Supplementary Table 2**  Click here for additional data file
Genes (14): SREBF1, MAD1L1, P4HB, CARMIL3, LGALS3BP, SYNGR1, AHDC1, CNTN1, SLC7A5, SCD, VPS25, NT5DC2, SLC41A1, DAZAP1

Column: glac168_suppl_supplementary_table_s2.xlsx-BMI_HypoGeneResults-Gene
Caption: shown in Figure 3. Enrichment results and gene ontological process analyses are reported in **Supplementary Table 2**  Click here for additional data file
Genes (8): CRELD2, SRRM1, SLC1A5, S100A2, SOCS3, CD247, PHGDH, GPX4

Column: glac168_suppl_supplementary_table_s2.xlsx-Aging_HyperGeneResults-Gene
Caption: shown in Figure 3. Enrichment results and gene ontological process analyses are reported in **Supplementary Table 2**  Click here for additional data file
Genes (70): GSX1, INTS12, ZNF606, GALNT17, FOXB2, PRLHR, PTF1A, CPLX2, ZYG11B, ADAM12, KCNIP4, DSC3, ATP1A3, KLF14, RAD51C, MAP2, CDH8, TRIL, CHST9, KCNA4, SLC12A5, VSTM2A, FBN2, SOX2, PUS3, SOX17, TLX3, ADGRL4, NTSR2, NEUROG2, DLGAP1, VGF, ZIC5, ADRB1, SP8, HS3ST2, EPHX3, IRS2, NRTN, ELOVL2, NR4A2, WNT2, SOX1, SCN3B, CRMP1, PPP1R14A, GAL3ST3, PRUNE2, ZIC4, NETO1, STXBP5L, SIM1, FOXE3, BARHL2, C1orf54, NEUROD1, PENK, TBX15, FOXG1, FAM241B, SCG3, LVRN, XAF1, ZFP3, PDZRN3, LHFPL4, SLIT2, ZNF577, MTMR7, KIAA1143

Column: glac168_suppl_supplementary_table_s2.xlsx-Smoking_HyperTFResults-TF
Caption: shown in Figure 3. Enrichment results and gene ontological process analyses are reported in **Supplementary Table 2**  Click here for additional data file
Genes (25): BATF, PAX5, IRF4, BCL3, MEF2A, WRNIP1, IKZF1, RELA, CEBPB, STAT5A, EBF1, EP300, FOXM1, POLR2A, NFIC, RUNX3, CHD1, ATF2, MTA3, BCL11A, JUND, NFATC1, SPI1, STAT3, MEF2C

Column: glac168_suppl_supplementary_table_s2.xlsx-Smoking_HyperGeneResults-Gene
Caption: shown in Figure 3. Enrichment results and gene ontological process analyses are reported in **Supplementary Table 2**  Click here for additional data file
Genes (58): TNFRSF4, NME3, PRSS23, KIF3C, PHF1, PRR15, PRRC2B, NKX2-3, DNTTIP1, PEAK3, FGF17, ATF4, C1RL, PATZ1, ASCC1, CRELD1, ERLN, EEIG1, ILK, ZC3H12D, NUP210L, ZNF503, LRRC32, HS6ST1, GNG12, SLC1A4, EZR, IFITM3, GFI1, HOXB4, VPS52, PTPRCAP, SRSF10, PDCD6, PHF19, SMIM3, PLXND1, PBX2, XYLT1, HNRNPF, MAB21L1, LRIG1, NFKBIA, HTR2B, SOCS3, FSIP1, SIN3B, LPAR6, ASNS, BTBD19, CAPZB, MOB3A, EVA1B, FARP1, SLC24A3, ATOH8, NFE2, ITGB7
